Gene lists read by software from the paper's tables and supplementary files (Rummagene). Names were converted to human gene symbols, whatever the organism studied; row order is not kept.

Genes (10): MT-ATP8 MT-CO3 MT-ND3 MT-CO2 MT-ATP6 MT-ND4 MT-ND6 MT-ND4L MT-ND1 MT-ND2
Column: main.nxml--Gene

Genes (12): MT-ND1 MT-CO2 MT-ND2 MT-ND5 MT-CO3 MT-ND4 MT-ND3 MT-ATP6 MT-ND4L MT-ND6 MT-CO1 MT-ATP8
Column: mmc3.xlsx-Sheet1-Table_S2_A_best-fitting_model_matrix_for_13_PCGs_and_COI_group_I_intron
Caption: Supplementary data 3

Paper: PMC8626255
